Paper: PMC12187572
Gene lists read by software from the paper's tables and supplementary files (Rummagene). Names were converted to human gene symbols, whatever the organism studied; row order is not kept.

Column: CAC2-45-709-s002.xlsx-Supplementary_Table_S3-Supplementary_Table_S3_Expanded_set_of_common_essential_genes
Genes (947): AAMP AARS1 ABCB7 ABCE1 ABCF1 ACTB ACTL6A ACTR10 ACTR2 ADSL ADSS2 AFG2B AFG3L2 AHCY AIRIM ALDOA ALG1 ALG11 ALG14 ALG2 ANAPC1 ANAPC10 ANAPC11 ANAPC2 ANAPC4 ANAPC5 ANKLE2 AQR ARCN1 ARIH1 ARL2 ARMC7 ATP1A1 ATP2A2 ATP5F1A ATP5F1B ATP5F1C ATP5F1D ATP5MF-PTCD1 ATP5MG ATP5PO ATP6AP1 ATP6AP2 ATP6V0B ATP6V0C ATP6V0D1 ATP6V1A ATP6V1B2 ATP6V1D ATP6V1E1 ATP6V1F ATP6V1G1 ATR AURKA AURKB BANF1 BIRC5 BMS1 BOP1 BRF2 BRIX1 BUB1B BUB3 BUD23 BUD31 BYSL CACTIN CAPZB CARS1 CCNA2 CCNH CCNK CCT2 CCT3 CCT4 CCT5 CCT6A CCT7 CCT8 CDC123 CDC16 CDC20 CDC23 CDC27 CDC37 CDC42 CDC45 CDC5L CDC6 CDC7 CDC73 CDK1 CDK7 CDK9 CDT1 CEBPZ CENATAC CENPA CENPC CFAP298 CFL1 CHAF1A CHAF1B CHCHD4 CHEK1 CHERP CHMP2A CHMP4B CHMP6 CIAO1 CIAO2B CIAO3 CIAPIN1 CINP CKAP5 CLNS1A CLP1 CLTC CMPK1 CMTR1 CNOT3 COA5 COPA COPB1 COPB2 COPE COPG1 COPS3 COPS4 COPS6 COPS8 COPZ1 COQ4 COX10 COX11 COX15 COX4I1 COX5B COX6B1 CPSF1 CPSF2 CPSF3 CPSF4 CRCP CRKL CRNKL1 CSE1L CTDP1 CTPS1 CTR9 CWC22 CYCS DAD1 DARS1 DBR1 DCTN2 DCTN5 DDB1 DDOST DDX10 DDX18 DDX20 DDX21 DDX23 DDX27 DDX41 DDX42 DDX47 DDX49 DDX51 DDX55 DDX56 DGCR8 DHDDS DHODH DHPS DHX15 DHX16 DHX33 DHX37 DHX8 DHX9 DIMT1 DIS3 DKC1 DLST DMAP1 DNAAF10 DNAJA3 DNAJC17 DNAJC9 DNM2 DNMT1 DOLK DONSON DPAGT1 DPH3 DTL DTYMK DUT DYNC1H1 DYNC1I2 DYNLRB1 ECD EEF1A1 EEF2 EFTUD2 EIF1 EIF1AD EIF1AX EIF2B1 EIF2B2 EIF2B3 EIF2B4 EIF2B5 EIF2S1 EIF2S2 EIF2S3 EIF3A EIF3B EIF3C EIF3D EIF3E EIF3F EIF3G EIF3I EIF4A1 EIF4A3 EIF4E EIF5 EIF5A EIF5B EIF6 ELAC2 ELL ELP5 ELP6 EPRS1 ERCC2 ERCC3 ERH ESS2 ETF1 EXOSC2 EXOSC3 EXOSC4 EXOSC6 EXOSC7 EXOSC8 FARS2 FARSA FARSB FAU FBXO5 FCF1 FNTA FNTB FTSJ3 GABPA GAPDH GART GBF1 GEMIN5 GEMIN8 GFM1 GGPS1 GGTLC2 GINS1 GINS2 GINS3 GINS4 GMPPB GMPS GNL2 GNL3 GNL3L GPKOW GPN1 GPN2 GPN3 GPS1 GRPEL1 GRWD1 GSPT1 GTF2B GTF2H1 GTF2H2C GTF2H4 GTF3A GTF3C1 GTF3C2 GTF3C5 GTPBP4 GUK1 H2AC14 H2AC18 H2BC11 H2BC15 H3C13 HARS1 HAUS1 HAUS3 HAUS4 HAUS5 HAUS6 HAUS7 HCFC1 HDAC3 HEATR1 HINFP HJURP HMGCR HMGCS1 HNRNPC HNRNPH1 HNRNPK HNRNPL HNRNPU HSD17B10 HSPA5 HSPA9 HSPD1 HSPE1 HUWE1 HYOU1 HYPK IARS1 IGBP1 IK ILF2 ILF3 IMP3 IMP4 INTS1 INTS11 INTS3 INTS4 INTS5 INTS6 INTS7 INTS8 INTS9 IPO11 IPO13 ISCU ISG20L2 ISY1 KANSL3 KARS1 KAT8 KCMF1 KIF11 KIF18A KIF23 KIN KPNB1 KRI1 KRR1 LARS1 LAS1L LETM1 LONP1 LRR1 LSG1 LSM11 LSM12 LSM2 LSM3 LSM4 LSM7 LSM8 LTO1 LTV1 LUC7L3 LYRM4 MAD2L1 MAD2L2 MAGOH MAK16 MARS2 MASTL MAT2A MCM2 MCM3 MCM3AP MCM4 MCM5 MCM6 MCM7 MDN1 MED11 MED12 MED18 MED27 MED30 MEPCE METTL16 MFAP1 MMS22L MPHOSPH10 MRPL18 MRPL28 MRPL38 MRPL4 MRPL43 MRPL45 MRPL46 MRPL53 MRPL57 MRPS14 MRPS21 MRPS24 MRPS34 MRTO4 MSTO1 MTBP MTG2 MTOR MTREX MVK MYBBP1A MYC NAA10 NAA15 NAA50 NAMPT NAPA NARS1 NAT10 NCBP1 NCBP2 NDC80 NDUFA13 NEDD1 NEDD8 NELFB NFS1 NHLRC2 NHP2 NIFK NIP7 NKAP NLE1 NMD3 NMT1 NOB1 NOC4L NOL10 NOL11 NOL6 NOL9 NOP10 NOP14 NOP16 NOP2 NOP56 NOP58 NOP9 NPIPA5 NPLOC4 NRDE2 NSA2 NSF NUDC NUDCD3 NUDT21 NUDT4 NUF2 NUP133 NUP155 NUP160 NUP214 NUP43 NUP85 NUP88 NUP93 NUS1 NUTF2 NVL NXF1 OGDH OGT ORC6 OSGEP PABPC1 PAFAH1B1 PAICS PAK1IP1 PAM16 PCBP1 PCBP2 PCID2 PCNA PDCD11 PDCD2 PDRG1 PES1 PFDN2 PFDN6 PFN1 PGAM1 PGD PGGT1B PGK1 PHAX PHB1 PHB2 PHF5A PKMYT1 PLK1 PLK4 PLRG1 PMPCA PMPCB PNKP POLA2 POLD1 POLD3 POLE POLE2 POLR1A POLR1B POLR1C POLR1F POLR2A POLR2B POLR2C POLR2D POLR2E POLR2G POLR2H POLR2I POLR2L POLR3A POLR3C POLR3H POLR3K POLRMT POP1 POP5 PPA1 PPAN PPAT PPIL2 PPIL4 PPP1R10 PPP1R12A PPP1R8 PPP2CA PPP2R1A PPP4C PPWD1 PRC1 PREB PRELID1 PRELID3B PRIM1 PRMT1 PRMT5 PRPF19 PRPF31 PRPF38A PRPF38B PRPF4 PRPF8 PSMA1 PSMA2 PSMA3 PSMA4 PSMA5 PSMA6 PSMA7 PSMB1 PSMB2 PSMB3 PSMB4 PSMB5 PSMB6 PSMB7 PSMC1 PSMC2 PSMC3 PSMC4 PSMC5 PSMC6 PSMD1 PSMD11 PSMD12 PSMD13 PSMD14 PSMD2 PSMD3 PSMD4 PSMD6 PSMD7 PSMG3 PSMG4 PTPA PTPN23 PUF60 PWP2 RABGGTA RABGGTB RACGAP1 RACK1 RAD21 RAD51 RAD51C RAD51D RAE1 RAN RANGAP1 RARS2 RBBP6 RBM14 RBM17 RBM22 RBM25 RBM39 RBM8A RBMX RBX1 RCC1 RCL1 RFC2 RFC3 RFC4 RFC5 RFK RHEB RIOK2 RMP64 RNF113A RNF20 RNGTT RNPC3 ROMO1 RPA1 RPA2 RPA3 RPAIN RPAP1 RPAP2 RPF2 RPL10A RPL11 RPL12 RPL13 RPL13A RPL14 RPL15 RPL17 RPL18 RPL18A RPL19 RPL23 RPL23A RPL24 RPL26 RPL27 RPL27A RPL3 RPL30 RPL31 RPL32 RPL34 RPL35 RPL35A RPL36 RPL37 RPL37A RPL38 RPL4 RPL5 RPL6 RPL7 RPL7A RPL8 RPLP0 RPLP1 RPLP2 RPP14 RPP21 RPP38 RPS11 RPS12 RPS13 RPS14 RPS15 RPS15A RPS16 RPS18 RPS19 RPS2 RPS20 RPS21 RPS23 RPS24 RPS25 RPS27A RPS28 RPS29 RPS3 RPS4X RPS5 RPS6 RPS7 RPS8 RPS9 RPSA RRM1 RRM2 RRN3 RRP1 RRP12 RRS1 RSL1D1 RSL24D1 RTCB RTF2 RUVBL2 SACM1L SAE1 SAMM50 SAP18 SAP30BP SARS2 SART1 SART3 SBDS SBNO1 SCAP SCFD1 SDAD1 SDE2 SDHC SEC13 SEC61A1 SEH1L SF1 SF3A1 SF3A2 SF3A3 SF3B1 SF3B2 SF3B3 SF3B4 SF3B5 SF3B6 SGO1 SKIC8 SKP1 SLC35B1 SLC39A7 SLC7A6OS SLU7 SMC1A SMC2 SMC4 SMG1 SMG5 SMG6 SMU1 SNAPC1 SNAPC2 SNAPC3 SNAPC4 SNAPC5 SNRNP200 SNRNP25 SNRNP27 SNRNP35 SNRNP70 SNRPA1 SNRPD1 SNRPD2 SNRPD3 SNRPF SNU13 SNUPN SNW1 SOD1 SOD2 SON SOX10 SPC24 SPC25 SPCS3 SPDL1 SPOUT1 SRBD1 SRP19 SRP54 SRP72 SRP9 SRRM1 SRRT SRSF1 SRSF2 SRSF3 SRSF7 SS18L2 SSU72 STX5 SUPT5H SUPT6H SUPV3L1 SYF2 SYMPK SYS1 TAF1B TAF6 TANGO6 TARS1 TBCB TBCD TBL3 TCP1 TELO2 TFAM TFIP11 TFRC THAP1 THOC1 THOC2 THOC3 THOC5 TICRR TIMELESS TIMM10 TIMM13 TIMM23 TIMM44 TMEM258 TNPO3 TOMM22 TOMM40 TONSL TOP1 TOP2A TOP3A TOPBP1 TPT1 TPX2 TRAPPC1 TRAPPC11 TRAPPC3 TRAPPC4 TRAPPC8 TRIAP1 TRMT112 TRMT5 TRNAU1AP TRNT1 TRRAP TSLIG1 TSR1 TSR2 TTC1 TTC27 TTI1 TTI2 TUBA1B TUBB TUBG1 TUBGCP2 TUBGCP3 TUBGCP4 TUBGCP5 TUBGCP6 TUFM TUT1 TWNK TXN TXNL4A U2AF1 U2AF2 U2SURP UBA1 UBA2 UBA52 UBE2L3 UBE2M UBE2N UBL5 UBR4 UBTF UFD1 UGT1A6 UPF1 UPF2 UQCRC1 UQCRFS1 URB1 UROD USP36 USP39 USP5 USPL1 UTP15 UTP20 UTP23 UTP25 UTP4 UXT VARS1 VARS2 VCP VIRMA VMP1 VPS25 VPS28 WARS1 WBP11 WDR12 WDR18 WDR25 WDR3 WDR33 WDR43 WDR55 WDR70 WDR74 WDR75 WDR77 WEE1 WNK1 XAB2 XPO1 XRCC5 XRCC6 XRN2 YARS1 YARS2 YBX1 YJU2 YKT6 YRDC ZBTB11 ZBTB35 ZMAT2 ZMAT5 ZNF207 ZNF574 ZNF830 ZNHIT2 ZPR1

Column: CAC2-45-709-s002.xlsx-Supplementary_Table_S5-Supplementary_Table_S5_Top_gene_hits_in_the_NZM_and_DepMap_Avana_melanoma_cell_line_screens
Genes (98): ABCC2 ACP2 ARL16 ATP5MGL ATP6V0E2 BDP1 BRINP1 C1GALT1 CD19 CFDP1 CHCHD5 CHD6 CHD8 CLCN2 COX6A1 CUL1 DAP DCXR DPY30 DROSHA DVL2 E2F3 EED ENOPH1 EPOP ERI2 F8A3 FAAP100 FBXO4 FECH FN1 FOXL1 GDA GIP H1-5 H2BC21 HEATR6 KDM3B KIF5A KIFAP3 LDLR LMBR1 LYSMD2 ME2 MED23 METTL18 METTL9 MPG MRPL27 NAA38 NCAPG2 NOA1 NRAS NSMF PDCD10 PDE4DIP PFAS PPP4R2 PRKAG2 RAD1 RARB RARG RHOT2 RPRM RTEL1 RWDD2A SHOC2 SMCHD1 SMCO2 SMPX SNX21 SNX25 SPATA2L SPESP1 TBK1 TCEA3 TCERG1 TCL1B TFAP2A TFDP1 TLR9 TMEM278 TMEM65 TPI1 TPP2 UBE2G1 UBXN10 UROS USP9X VDAC3 VPS41 WDR20 WFDC3 XRCC3 ZAR1L ZNF154 ZNF28 ZNF676

Column: CAC2-45-709-s002.xlsx-Supplementary_Table_S5-Unnamed_6
Genes (100): ABI3 AGER AHCYL1 ANKRD65 ARPC2 BCAR3 CBX3 CD53 CEP152 CEPT1 CKAP2 CMYA5 COX8A DCTN3 DDX47 DSN1 EAPP EGR1 EIF4G1 FAM81B FCSK FGF3 FURIN FUT9 GDPD5 GNA13 GOLGA6L6 GTF2E2 HAO2 HEY2 HMGCS2 HOXA6 HOXA7 IGF1R ITGAV JTB KLHL27 LIN28B LSM5 MAGEC2 MAP2K4 MAP6 MED4 MED9 MGLL MIS12 MTA2 NDE1 NDNF NEK1 NKX3-2 NRAS OR4C46 PALMD PCDHA1 PDE4DIP PEX10 PGGT1B PHGDH PNN PRG3 PRKCE PRR15L PTGDR2 RAC1 RAD1 RAF1 RAP1A RGPD2 RIC8A RNF111 RPA4 RPL30 RPS27 RTF2 SAMD4A SEH1L SHOC2 SLC9B1 SMG6 SRP9 SSRP1 STT3A SYNCRIP TEAD1 TJP1 TMC8 TMIGD3 TSPAN17 TUBA8 UGT3A2 USP18 UVRAG VEZF1 VPS53 WTAP ZBTB1 ZDHHC21 ZDHHC5 ZNF737
